Paper: PMC10806268 (part 15 of 167)
Source: Rummagene, which extracts columns of genes from supplementary tables. Genes are given as human symbols even where the study used another organism, and not in the table's order.

Column: mmc5.xlsx-h_all_v2022_1_Hs_symbols-Unnamed_77
Genes (2207): A2M, A4GNT, AADACL3, AADAT, AATF, ABAT, ABCA1, ABCB4, ABCC8, ABCD1, ABCD2, ABCG4, ABCG8, ABHD12, ABL1, ACACB, ACADM, ACBD5, ACD, ACE, ACER3, ACOX1, ACP1, ACP5, ACSL3, ACSL5, ACSM2A, ACSM6, ACSS1, ACTN3, ACTR1A, ACTR2, ACTR5, ACVR2A, ACVRL1, ADAM10, ADAM17, ADAMTS20, ADAMTS8, ADCY1, ADCY3, ADCY4, ADCY8, ADD2, ADD3, ADGRB3, ADGRG3, ADIPOQ, ADIRF, ADISSP, ADK, ADM, ADORA2A, ADPRH, ADPRHL1, ADPRM, ADRA1A, ADRA1D, ADRA2A, ADRA2B, ADRB3, AFDN, AFG3L2, AFP, AGPAT1, AGT, AGTR1, AHCYL2, AHR, AHSP, AIPL1, AKAP5, AKIP1, AKR1C2, AKR1C3, AKT1, AKT3, ALDH1A3, ALDH1L2, ALDH2, ALDH3B1, ALDH5A1, ALDH7A1, ALG10B, ALG3, ALOX12B, ALOX15, ALOX5AP, ALOXE3, ALPK3, ALX1, AMER1, AMPD3, ANAPC1, ANAPC15, ANAPC4, ANG, ANGEL2, ANGPT1, ANKLE1, ANKRD1, ANKRD17, ANKRD53, ANO9, ANPEP, ANXA1, ANXA2, ANXA3, ANXA6, AP1S3, AP2B1, AP3M1, AP3M2, AP4B1, APBA2, APBB1IP, APC, APEX1, APLP2, APOC1, APOE, APP, APPL1, AQP1, AQP11, AQR, ARC, ARF4, ARF6, ARFGEF1, ARG1, ARHGAP35, ARHGAP4, ARHGAP42, ARHGEF12, ARHGEF15, ARHGEF18, ARHGEF26, ARHGEF7, ARID1A, ARID1B, ARID4B, ARID5A, ARID5B, ARL2, ARL2BP, ARL3, ARL4A, ARL6IP6, ARL8A, ARMC10, ARPP19, ARRB2, ARSB, ASAH1, ASCL1, ASIC2, ASPM, ATE1, ATF4, ATF5, ATF7, ATG2A, ATG5, ATG7, ATN1, ATP10A, ATP10B, ATP13A2, ATP1A2, ATP1B1, ATP1B2, ATP2A3, ATP2B1, ATP2B2, ATP2B4, ATP5F1B, ATP5F1D, ATP5IF1, ATP5MC2, ATP5MG, ATP6V0C, ATP6V0E2, ATP6V1B1, ATP7A, ATP7B, ATR, AUH, AURKA, AURKB, AUTS2, AVP, AVPR1A, AXIN2, AZGP1, AZIN2, AZU1, B2M, B3GAT3, BACE2, BAD, BAG3, BAK1, BARD1, BAX, BAZ1A, BAZ1B, BBS1, BBS4, BBS5, BBS7, BCL2, BCL2L1, BCL6, BCR, BDKRB2, BDNF, BEST3, BICD1, BIN1, BIRC5, BLK, BLM, BLOC1S2, BLOC1S5, BLOC1S6, BMP1, BMP4, BMP6, BMP7, BMPR1A, BMPR1B, BMPR2, BMS1, BNIP3L, BOK, BORCS5, BRAF, BRCA1, BRD7, BRINP1, BRINP3, BRPF1, BTK, BTN2A2, BUB1B, BUB3, C1GALT1, C1QTNF3, C2CD5, CA7, CACNA1G, CACNB4, CACNG1, CACNG5, CACYBP, CALCA, CALM1, CALM2, CALM3, CALML5, CALR, CALY, CAMK2A, CAMK2B, CANT1, CAPN5, CAPN8, CAPZB, CARD10, CARD16, CARD9, CARMIL1, CARTPT, CASC3, CASP5, CASP8, CASR, CASS4, CAT, CATSPER2, CATSPERD, CATSPERQ, CAV3, CBARP, CBL, CBX2, CCDC125, CCDC28B, CCDC3, CCDC80, CCL1, CCL18, CCL19, CCL20, CCL22, CCL27, CCL5, CCL8, CCN2, CCND1, CCNE2, CCR4, CCR7, CCT2, CD160, CD300A, CD33, CD36, CD40LG, CD46, CD5, CD80, CD86, CDC123, CDC14B, CDC14C, CDC20, CDC20B, CDC25C, CDC42EP2, CDH1, CDH22, CDH5, CDK1, CDK4, CDK5R1, CDKN2A, CDT1, CEACAM16, CEACAM5, CEBPA, CEBPE, CELF5, CEMIP, CENPA, CENPL, CEP83, CES1, CES3, CFAP43, CFHR1, CFTR, CGA, CGAS, CHAMP1, CHD9, CHIT1, CHMP1A, CHMP2A, CHMP2B, CHMP3, CHMP4B, CHMP4C, CHMP7, CHP1, CHRM4, CHRNA1, CHRNA3, CHRNA5, CHRNA7, CHRNB1, CHST11, CHST13, CHST15, CHST3, CHUK, CIB1, CIDEB, CILP, CISH, CIT, CKAP2L, CKM, CKS2, CLASP2, CLCN4, CLCNKB, CLDN1, CLDN15, CLDN3, CLDN4, CLDN5, CLDN6, CLDN7, CLDN8, CLEC12B, CLIC1, CLPP, CLSTN1, CLSTN2, CLTC, CMKLR2, CNGA2, CNGA3, CNIH2, CNN2, CNOT2, CNOT7, CNR1, CNTF, CNTN1, CNTN2, CNTRL, COL11A2, COL18A1, COL19A1, COL1A1, COL24A1, COL26A1, COL2A1, COL3A1, COL4A2, COL4A3, COL4A5, COL7A1, COL8A1, COPS5, COX5A, COX6B2, COX6C, COX7A2, COX7B2, CPAMD8, CPEB1, CPEB2, CPSF3, CPTP, CRABP2, CRADD, CRB1, CRB3, CRBN, CREB1, CREB3, CREB3L2, CREBBP, CRK, CRLS1, CROT, CRYBA4, CRYGA, CSF3, CSF3R, CSHL1, CSK, CSNK1G2, CSNK1G3, CSNK2A1, CSNK2A2, CSPG4, CSPG5, CSRNP1, CSTF2, CTBP1, CTBP2, CTC1, CTCF, CTCFL, CTLA4, CTNNA2, CTNNB1, CTNND1, CTSA, CTSB, CTSC, CTSD, CTSG, CTSH, CTSS, CTTN, CUL1, CUL3, CUL4B, CWH43, CX3CR1, CXCL11, CXCL12, CXCL17, CXCL6, CXCR4, CXXC4, CYBA, CYC1, CYFIP1, CYP1A1, CYP1A2, CYP24A1, CYP39A1, CYP4A11, CYP4B1, CYP4V2, CYP7A1, DAAM2, DAB1, DAB2, DAB2IP, DAP, DAPK1, DAPK2, DAPK3, DAXX, DAZAP2, DBI, DBNL, DCPS, DCSTAMP, DCTN4, DCUN1D3, DDB1, DDHD2, DDI2, DDIT3, DDX11, DDX20, DDX21, DDX39A, DDX5, DDX6, DECR2, DEF6, DEFB106B, DEFB118, DEFB124, DEGS1, DEK, DENND1B, DENND6A, DERL2, DFFA, DGAT2, DGKQ, DHCR24, DHPS, DHRS4, DHRS7B, DHX29, DHX36, DHX58, DHX9, DIAPH2, DIMT1, DIRAS2, DIS3, DIS3L2, DLD, DLL1, DLL4, DLX1, DMBT1, DMPK, DMTN, DNA2, DNAAF2, DNAH12, DNAH5, DNAJA1, DNHD1, DNM2, DNMT3B, DOCK11, DOCK5, DOK2, DOP1B, DPF3, DPPA3, DPY19L2, DRD1, DRD2, DRD3, DRG1, DSEL, DSG1, DSN1, DTNBP1, DTX3L, DUSP1, DUSP11, DUSP22, DUSP7, DVL1, DVL2, DYNC1LI1, DYNLL2, DYRK1A, DZIP1, EARS2, ECE1, ECM1, EDN1, EDN3, EDNRA, EDNRB, EEF1A2, EEPD1, EFNA5, EFNB1, EFNB2, EFR3B, EFTUD2, EGFLAM, EGFR, EHD3, EHD4, EHMT2, EIF2AK1, EIF2AK2, EIF2AK3, EIF2B3, EIF4A1, EIF4E, EIF4G1, EIF4G2, ELAC1, ELANE, ELK1, ELOA2, EMC10, EMC3, EML2, EML4, ENDOU, ENPP7, EPAS1, EPB41L2, EPB41L4B, EPHA2, EPHA3, EPHB1, EPHB2, EPM2AIP1, EPN2, EPRS1, EPS15, EPS8, ERBB4, ERCC1, ERCC4, ERCC6, ERCC6L, EREG, ERFE, ERN2, ESPL1, ETFA, ETFBKMT, ETS1, EVPLL, EXOC1, EXOC4, EXOSC4, EXOSC6, EXOSC9, EXPH5, EXT1, F12, F13B, F2R, F2RL3, FADD, FAM107A, FAM89B, FANCD2, FAS, FAXDC2, FBLN1, FBN1, FBP1, FBXL22, FBXO32, FBXO7, FBXO9, FBXW11, FCGR2B, FCGR3A, FCGRT, FCHO1, FCHSD1, FCMR, FERMT1, FERMT2, FES, FEZF1, FFAR3, FGA, FGB, FGD2, FGF11, FGF13, FGF14, FGF16, FGF17, FGF19, FGF5, FGF9, FGFBP1, FGFR2, FGG, FHL1, FHOD3, FIS1, FKBP10, FKBP1A, FKBP1B, FKBP6, FLG, FLT3LG, FOLR1, FOXF1, FOXH1, FOXJ1, FOXJ2, FOXK1, FOXO1, FOXO3, FOXO4, FOXP3, FRZB, FSCN3, FUS, FUT2, FUT4, FUT5, FUT9, FUZ, FXYD2, FYB2, FYN, FZD5, FZD9, GABARAP, GABARAPL1, GABBR1, GABBR2, GABRA1, GABRB1, GADD45A, GALNT14, GALNT15, GALNT3, GALR1, GALT, GAPDH, GARIN5A, GARS1, GAS2L1, GAS6, GATA2, GATA3, GATA4, GATA6, GATM, GBP4, GBX2, GCC2, GCGR, GCH1, GCLC, GCM1, GCN1, GCNT2, GDE1, GDF6, GDI1, GEMIN5, GFRA1, GGTLC1, GH2, GHRH, GHRL, GHSR, GINS2, GINS3, GIP, GIPC1, GIT1, GJA1, GJA5, GJB2, GJB4, GK, GK2, GLI3, GLIPR1, GLIS2, GLRA1, GLUD2, GNA13, GNA15, GNAI2, GNAL, GNAQ, GNAT2, GNB3, GNG10, GNG11, GNG12, GNG7, GNG8, GNL1, GNPTAB, GOLGA4, GOLGA5, GOLGA7, GOLGA8Q, GOLPH3, GP1BA, GPAT4, GPATCH3, GPC1, GPC2, GPHRA, GPM6A, GPM6B, GPR135, GPR27, GPR3, GPR32, GPR37L1, GPR84, GPS2, GPSM3, GPX3, GRB2, GREM1, GRHL3, GRIA1, GRIK5, GRIN1, GRIN2B, GRIN2D, GRK2, GRM5, GRN, GSC, GSK3A, GSK3B, GSN, GSTA4, GSTM4, GSTO1, GSTO2, GSTT2B, GTF2E2, GTF2F1, GTF2H2, GTSF1, GUCY2C, GUSB, GZMB, H1-1, H1-4, H2AC14, H2AC19, H2AC6, H2AJ, H2BC10, H2BC12, H2BC12L, H2BC15, H2BC17, H2BC21, H2BC26, H2BC3, H2BC8, H2BC9, H3-3B, H3-4, H3C10, H3C15, H3C2, H3C4, H4C1, H4C11, H4C14, H4C4, H4C9, HACL1, HADH, HAND1, HAP1, HAUS1, HAUS7, HAVCR1, HAVCR2, HBD, HBEGF, HCRT, HCRTR1, HDAC1, HDAC4, HDGF, HDHD5, HEATR1, HECW1, HECW2, HELB, HELLS, HES1, HES7, HGF, HGFAC, HIF1A, HIP1R, HIPK1, HIPK2, HLA-A, HLA-B, HLA-DRA, HLA-DRB1, HLA-DRB3, HLA-G, HMGA2, HMGB1, HMGB2, HMGCR, HMGCS1, HMGCS2, HMGN2, HMHB1, HMMR, HMOX1, HNF1B, HNRNPA0, HNRNPA2B1, HNRNPD, HNRNPK, HOXA7, HOXA9, HOXB3, HOXB7, HRAS, HRC, HRG, HRH2, HRH3, HS3ST5, HSD11B1, HSD17B10, HSD17B13, HSF1, HSP90AB1, HSPA1B, HSPA4L, HSPA9, HSPB1, HSPE1, HTR2A, HTR2B, HTR5A, HTRA1, HTT, HYPK, IAPP, IBTK, ICAM3, ICMT, ICOS, ID1, IDE, IFI16, IFITM1, IFNA13, IFNA21, IFNA4, IFNA6, IFNAR1, IFNB1, IFNG, IFT122, IFT54, IFT80, IFT81, IFT88, IGBP1, IGFBP5, IGFBP7, IGL, IHH, IKBKG, IL10, IL11RA, IL12A, IL12B, IL12RB1, IL15, IL1A, IL1B, IL1RAP, IL2, IL27RA, IL2RB, IL3, IL31RA, IL36RN, IL3RA, IL5, IL6, IL6R, ILDR2, IMMT, IMPACT, INCENP, INPP4A, INPP5K, INSC, INSIG1, INSR, INTS11, INTS4, IPO7, IQGAP2, IRAG2, IRAK1, IRF2, IRF2BP1, IRF4, IRGM, IRS1, ISG15, ITCH, ITGA5, ITGAV, ITGB1, ITGB1BP1, ITGB2, ITGB3, ITGB6, ITGB8, ITM2C, ITPK1, ITSN1, JAG1, JAK2, JAK3, JAM3, JARID2, JUN, KANK1, KAT2B, KAT6A, KAT8, KATNA1, KBTBD13, KCNA2, KCNA5, KCNA7, KCNC1, KCNE2, KCNE4, KCNJ11, KCNJ4, KCNK2, KCNK3, KCNMA1, KCNMB1, KCNN2, KCP, KCTD2, KDELR2, KDM1A, KDM8, KDR, KEL, KHNYN, KHSRP, KIF1C, KIF22, KIF2C, KIF3A, KIF5A, KIF5B, KIT, KLC1, KLF1, KLF10, KLF4, KLHDC3, KLHL12, KLK8, KMT2A, KMT2C, KMT2D, KPNA6, KPTN, KRIT1, KRT27, KRT38, KRT73, KRT77, KRTAP1-1, KRTAP13-2, KRTAP20-2, LAG3, LAMP2, LAMTOR5, LBP, LCE1D, LDB3, LDLR, LEF1, LEFTY1, LEO1, LEP, LEPROT, LGALS1, LGR4, LHFPL4, LIAS, LIF, LILRB4, LIMK1, LIMK2, LIMS1, LINGO1, LINGO4, LIPC, LIPE, LLGL2, LMAN1, LMTK2, LMX1A, LMX1B, LOC102723407, LOX, LOXHD1, LPIN1, LPL, LRFN4, LRG1, LRP2, LRP5, LRPPRC, LRRFIP1, LRRK1, LRSAM1, LSM2, LSM5, LTBP3, LTC4S, LTF, LY6H, LYZ, LZTS1, MACIR, MAD2L1, MALT1, MAN1A1, MAN2A1, MAN2C1, MAP1B, MAP2K1, MAP2K2, MAP2K6, MAP2K7, MAP3K7, MAP6D1, MAPK1, MAPK10, MAPK14, MAPK15, MAPK3, MAPK7, MAPK8, MAPKAPK5, MAPRE2, MAPT, MARK4, MAS1, MAST2, MBD3, MBL2, MBOAT4, MBP, MC1R, MC4R, MCF2, MCM9, MCOLN2, MCOLN3, MDK, MDM2, MEAK7, MECOM, MECP2, MED13, MED28, MEF2A, MEF2C, MEGF8, MEN1, MERTK, METTL27, METTL3, METTL6, METTL8, MFAP2, MFSD2A, MGP, MIA3, MIF4GD, MIGA2, MILR1, MKS1, MLH3, MLLT3, MLST8, MMP12, MMP2, MMP21, MMP9, MNAT1, MON1A, MOSPD2, MOXD1, MPDU1, MPHOSPH8, MPIG6B, MPP7, MRI1, MRPL1, MRPL41, MRPL42, MRPL54, MRPS22, MSH2, MST1, MT-ATP6, MT-CO2, MT3, MTA1, MTFMT, MTNR1B, MTOR, MTUS1, MUL1, MXD4, MYB, MYCBP2, MYF5, MYH4, MYL12B, MYLIP, MYLK3, MYO15A, MYO18A, MYO1C, MYO6, MYO9B, MYOCD, MYORG, MYOZ2, NAA11, NAA80, NACAD, NAIP, NAP1L4, NAPEPLD, NAPRT, NAT10, NCAPH, NCBP1, NCF1, NCKAP1, NCKAP1L, NCKAP5L, NCOA2, NCOR1, NCOR2, NCSTN, NDN, NDST3, NDUFA13, NDUFA3, NDUFA6, NDUFAF3, NDUFAF6, NDUFB1, NDUFB10, NDUFB6, NDUFB7, NDUFS3, NDUFS5, NDUFS8, NDUFV3, NECAB3, NECAP1, NECTIN2, NEDD4L, NEDD9, NEK10, NEK2, NEK7, NELL1, NES, NEUROD6, NF2, NFAM1, NFATC2, NFATC4, NFKB1, NFKBIA, NISCH, NKIRAS2, NLRC3, NLRP3, NME7, NMNAT2, NMT1, NMUR2, NOC2L, NODAL, NOG, NOP2, NOP53, NOP9, NOS1, NOS3, NOTCH2, NOX1, NOXO1, NPC2, NPNT, NPTX1, NPTX2, NPVF, NPY, NPY2R, NR1D1, NR1H2, NR1H4, NR2F2, NR6A1, NRG2, NRIP1, NRP2, NRROS, NRXN1, NSD2, NSF, NSMCE3, NSUN5, NTNG2, NTRK1, NTRK2, NTSR1, NUBP1, NUBPL, NUDC, NUDT11, NUDT4B, NUF2, NUP153, NUP205, NUP210, NUP214, NUP35, NUP54, NUP58, OAS2, OAT, OCSTAMP, ODF2, OGG1, OGT, OIP5, OLFML2A, ONECUT1, OPN3, OR10A5, OR10H2, OR13C4, OR1L8, OR1N1, OR2T11, OR56B4, OR5AN1, OR9A4, ORC6, OSBPL7, OTC, OTOP1, OTP, OTUB2, OTUD7B, P2RX2, P2RX4, P2RX6, P2RY8, P4HB, PABPC1, PACC1, PADI2, PAIP1, PAK2, PAK3, PANK4, PARK7, PARP1, PARP11, PAX6, PCDH17, PCNA, PDCD10, PDCD4, PDE1B, PDE2A, PDGFB, PDGFD, PDGFRA, PDHB, PDIA6, PDLIM1, PDLIM2, PDPN, PDSS2, PELO, PENK, PERCC1, PEX5, PF4, PFAS, PFKFB1, PFN2, PFN4, PGAM1, PGAM4, PGAP1, PGK2, PHACTR3, PHACTR4, PHAX, PHB2, PHF1, PHF13, PHF2, PHF20, PHLDB2, PHYH, PI4KA, PIAS3, PIAS4, PIERCE2, PIGG, PIGV, PIGX, PIK3C3, PIK3CA, PIK3CB, PIK3CD, PIK3CG, PIK3R1, PIK3R2, PIK3R5, PIN1, PIP5K1B, PIP5K1C, PIRT, PITX2, PJVK, PKD2, PKLR, PKM, PLA2G12B, PLA2G2A, PLA2G2D, PLA2G3, PLAA, PLCB1, PLCE1, PLCL2, PLD2, PLD3, PLEKHA1, PLEKHA4, PLIN2, PLIN5, PLK2, PLPP2, PLPP4, PLS1, PLXDC1, PLXNA4, PLXND1, PMAIP1, PNLDC1, PNMA1, PNOC, PNP, PNPLA2, PNPLA6, POGZ, POLA1, POLB, POLE3, POLG, POLG2, POLI, POLM, POLR2D, POLR2G, POLR2J3, POLR2L, POLR2M, POLR3D, POM121, POM121C, POMZP3, POU3F2, POU4F1, POU4F2, PPARA, PPARD, PPARG, PPEF1, PPFIA2, PPIA, PPIB, PPM1A, PPM1B, PPM1F, PPP1CB, PPP1CC, PPP1R11, PPP1R1B, PPP1R35, PPP1R3E, PPP2CB, PPP2R2D, PPP2R3C, PPP2R5A, PPP3CB, PPP3R1, PPP4R3B, PPP6R1, PRDM5, PRDX1, PRICKLE4, PRKACA, PRKAG1, PRKAG2, PRKAG3, PRKAR2B, PRKCB, PRKCD, PRKD1, PRKDC, PRKG2, PRKN, PRLR, PRM1, PRNP, PROCA1, PROS1, PROX1, PRPF3, PRPF8, PRR5, PRSS2, PSEN1, PSG4, PSMA1, PSMA8, PSMB11, PSMB5, PSMB6, PSMB8, PSMB9, PSMC2, PSMC3, PSMC5, PSMC6, PSMD11, PSMD12, PSMD13, PSMD14, PSMD2, PSMD6, PSMD7, PSME3, PSME4, PTCH1, PTEN, PTGER3, PTGS2, PTH, PTK2B, PTK7, PTPN1, PTPN11, PTPN22, PTPRC, PTPRR, PTPRS, PVR, PWWP2B, PYCARD, PYROXD1, QDPR, QRSL1, RAB10, RAB11A, RAB12, RAB29, RAB2A, RAB32, RAB34, RAB35, RAB3B, RAB3GAP2, RAC1, RAC3, RACGAP1, RAD51, RAD9A, RAD9B, RAET1E, RAET1G, RAF1, RALB, RALBP1, RANGAP1, RAP1GDS1, RARA, RASIP1, RASL11B, RB1, RBM23, RBM24, RBP1, RBPJ, RBX1, RCVRN, RDH14, RDH8, REC8, REG3A, RELA, RET, RETSAT, REXO4, RFC1, RFT1, RGCC, RGN, RGS14, RGS4, RGS7BP, RHOA, RHOBTB3, RHOC, RHOH, RHPN2, RICTOR, RIMS4, RIPK3, RIT1, RNASE10, RNASE7, RNF13, RNF135, RNF145, RNF168, RNF220, RNF31, RNF8, RNPEP, ROBO1, ROBO2, ROCK1, ROCK2, ROR2, RORA, RORC, RPA1, RPA2, RPA3, RPE65, RPGR, RPGRIP1L, RPH3A, RPL10L, RPL13A, RPL17, RPL18, RPL22, RPL34, RPL35A, RPL7, RPL8, RPLP0, RPP14, RPP25, RPS10, RPS12, RPS14, RPS19, RPS27A, RPS3, RPS6KB1, RPS7, RRAGB, RRM1, RSL1D1, RSPH1, RSPO2, RTEL1, RTN2, RTN4RL2, RUNX1, RUNX2, RUVBL1, RYR2, RYR3, S100A12, S100A9, S1PR1, SAMD4A, SAMD8, SAMHD1, SANBR, SAP30, SARNP, SAXO1, SCAMP4, SCAP, SCARB1, SCN2B, SCN4B, SCN5A, SCNN1A, SCRIB, SDCBP, SDHAF3, SDK2, SDR9C7, SEBOX, SEC16A, SEC23A, SEL1L, SELENOK, SELENOW, SEM1, SEMA4A, SEMA4C, SEMA4D, SEMA6A, SENP5, SEPTIN12, SEPTIN5, SEPTIN6, SEPTIN8, SERPINA10, SERPINA5, SERPINB3, SERPING1, SESN2, SET, SETD2, SETD7, SF3A2, SFRP1, SFRP2, SFSWAP, SFTPD, SGCZ, SGIP1, SGK1, SGK3, SGPL1, SGSM3, SH3GLB1, SH3PXD2A, SH3RF1, SH3RF3, SHC1, SHKBP1, SHMT1, SHOX2, SHROOM2, SHTN1, SIDT2, SIGLEC15, SIGLEC16, SIN3A, SIRT1, SIRT2, SIRT6, SIRT7, SIX1, SKA2, SKA3, SKI, SKIL, SLA, SLAMF7, SLC10A4, SLC11A1, SLC12A2, SLC12A3, SLC15A4, SLC1A1, SLC1A5, SLC1A7, SLC23A1, SLC24A3, SLC24A4, SLC24A5, SLC25A16, SLC25A19, SLC25A2, SLC25A26, SLC25A4, SLC25A5, SLC25A53, SLC26A1, SLC26A2, SLC26A4, SLC26A5, SLC28A2, SLC30A5, SLC33A2, SLC35H1, SLC37A2, SLC37A4, SLC39A4, SLC44A3, SLC44A5, SLC4A11, SLC4A4, SLC5A7, SLC5A8, SLC6A11, SLC6A15, SLC6A20, SLC6A6, SLC6A7, SLC6A9, SLC7A11, SLC7A3, SLC7A6, SLC7A7, SLC8A1, SLC9A1, SLC9A3, SLC9A9, SLC9B2, SLCO6A1, SLIT2, SLITRK5, SMAD3, SMAD4, SMARCA4, SMARCA5, SMARCD3, SMCHD1, SMPD1, SMPD3, SMR3A, SMR3B, SMURF2, SNAI2, SNAP25, SNAP29, SNAP47, SND1, SNF8, SNRPF, SNX4, SOAT1, SOBP, SORD, SORL1, SOSTDC1, SOX11, SOX17, SOX21, SOX7, SOX9, SP4, SPARC, SPEF1, SPHK2, SPI1, SPIDR, SPIN1, SPINK8, SPIRE1, SPN, SPOCD1, SPRED1, SPRR3, SPTAN1, SPTBN4, SPTBN5, SRC, SRCIN1, SREBF1, SRF, SRGAP2, SRPK2, SRSF9, SSBP1, SSR3, ST3GAL2, ST8SIA6, STAC2, STAG3, STAM, STARD13, STAT5B, STAU1, STIM1, STING1, STK3, STK40, STMP1, STRA8, STRC, STX12, STX19, STX1B, STX4, STXBP1, STXBP2, STYXL1, SUCLG1, SUFU, SULT1A1, SUMO1, SUMO2, SUPT3H, SUPT4H1, SUV39H1, SUV39H2, SVBP, SWAP70, SYK, SYNE3, SYNPO2, SYNPO2L, SYPL2, SYT11, SYT15, SYT5, SYVN1, TAB1, TAB3, TACO1, TACR1, TAF4B, TANGO2, TAOK3, TARS3, TAS2R8, TATDN1, TBC1D17, TBC1D22B, TBC1D8B, TBC1D9B, TBR1, TBX1, TBX18, TCAF1, TCF12, TCF21, TCF3, TCF7, TCN1, TCP1, TDO2, TDRD6, TEAD2, TEKT2, TENT4A, TENT5B, TENT5C, TERF2, TERF2IP, TERT, TESC, TET1, TFAP2B, TFEB, TFEC, TFF1, TFPT, TFRC, TGFA, TGFB3, TGFBR2, TGM2, TH, THBD, THBS1, THOC5, TIMM17B, TIMP1, TIPARP, TIPE1, TIRAP, TJP2, TKT, TLE6, TLR9, TMED2, TMED4, TMEM102, TMEM109, TMEM126A, TMEM131L, TMEM176A, TMEM179B, TMOD2, TMOD3, TMSB15B, TMSB4Y, TNF, TNFAIP3, TNFRSF11B, TNFRSF17, TNFRSF1A, TNFSF13, TNFSF18, TNKS2, TNNT1, TNPO3, TNXB, TOMM70, TOPBP1, TP53, TPCN2, TPPP, TRAF3IP2, TRAF5, TRAF6, TRAPPC12, TRAPPC5, TRAPPC6B, TRAT1, TREM1, TREML1, TREX1, TRH, TRIB1, TRIM16, TRIM32, TRIM46, TRIM6, TRIM8, TRIP11, TRMT10C, TRPC4AP, TRPM2, TRPM4, TRPV5, TSC2, TSEN15, TSG101, TSHZ3, TSPAN15, TSPO, TSPYL4, TTC36, TTL, TTLL6, TTLL8, TTN, TUBA1B, TUBA4A, TUBA4B, TUBAL3, TUBB1, TUBB4B, TUBB8, TUBB8B, TUBE1, TUFM, TUT4, TXN, TXNDC2, TYMS, TYR, U2AF1, UBA52, UBB, UBE2B, UBE2E1, UBE2I, UBE2K, UBE2N, UBE2S, UBE2U, UBP1, UBXN1, UBXN2B, UCHL3, UCP1, UFD1, UGCG, UGDH, UGGT2, UGT1A1, UGT1A8, UGT2A1, UGT2B17, UHMK1, UIMC1, UNC13A, UNC13B, UNC13D, UNC5A, UNC5B, UNC5D, UPK1A, UQCRHL, URB1, USF2, USP13, USP17L24, USP45, USP46, USP47, USP5, USP7, USP8, VAMP1, VAMP5, VAMP8, VANGL2, VASP, VAV1, VAV2, VAV3, VCAM1, VCAN, VCP, VDAC2, VEGFA, VHL, VIL1, VIPR2, VMP1, VNN1, VPS11, VPS13A, VPS33B, VPS35, VPS36, VPS4A, VPS9D1, VSIG4, VSIR, VTI1A, VTN, VWA1, WAC, WASF3, WASHC2A, WBP4, WDR1, WDR62, WDR82, WEE2, WHAMM, WHRN, WIPF3, WIPI1, WLS, WNK1, WNK4, WNT1, WNT10B, WNT11, WNT2, WNT3A, WNT4, WNT5A, WNT8A, WNT8B, WNT9B, WRNIP1, WWC1, XCR1, XIRP2, YAP1, YWHAE, ZAP70, ZBTB1, ZC3H12A, ZCCHC17, ZCCHC4, ZCWPW1, ZDBF2, ZFAND2A, ZFP36L1, ZFPM1, ZFYVE19, ZFYVE27, ZHX1, ZNF219, ZNF274, ZNF354B, ZNF580, ZNF692, ZP3, ZW10
